Source: Rummagene, which extracts columns of genes from supplementary tables. Genes are given as human symbols even where the study used another organism, and not in the table's order.

Genes (6): IGFBP3 TM4SF4 SERPINB5 S100A6 PTEN OTUD4
Column: fimmu-14-1122352.nxml--Gene
Caption: (154, 159). Here, we summarize genes involved in radiosensitivity regulated by DNA methylation ( **Table 5**)  Radiosensitivity related genes regulated by DNA methylation in NSCLCPTENMicroRNA-9 geneOTUD4SERPINB5TM4SF4IGFBP-3S100A6Dab2

Paper: PMC9981667
